Paper: PMC10192536
Gene lists read by software from the paper's tables and supplementary files (Rummagene). Names were converted to human gene symbols, whatever the organism studied; row order is not kept.

Column: mmc1.xlsx-Table_S3-Gene_names
Genes (41): HSPA8, GLO1, PFN1, MYL11, PGAM1, CKB, TNNI2, GPI, MYOZ3, TPM1, ACYP2, MYH10, TPI1, TNNT3, PCMT1, MYOZ1, TNNI1, TPM2, HSPA5, GPD1, MYBPC2, FKBP15, ATP5PF, PKM, AK1, MYOT, IMMT, HSPB7, GAPDH, APOA1, PDLIM1, ANKRD2, LDHA, PPIB, TNNC2, NSFL1C, RPS12, PLIN4, TNNT1, ENO3, PGK1
